Paper: PMC13625320
Gene lists read by software from the paper's tables and supplementary files (Rummagene). Names were converted to human gene symbols, whatever the organism studied; row order is not kept.

Column: 13024_2026_986_MOESM3_ESM.xlsx-Table_S12_FMR1-Unnamed_1
Genes (1080): AAK1, ABCC5, ABCD3, ABHD17C, ABL1, ABLIM1, ABR, ACTG1, ACTR1A, ACTR2, ACVR1B, ADAM22, ADAR, ADARB1, ADCY1, ADCY2, ADCY5, ADCY9, ADD2, ADGRB2, ADGRL1, ADGRL2, ADGRV1, ADNP, ADNP2, ADO, AFF3, AFF4, AGAP1, AGAP2, AGAP3, AGPAT3, AHDC1, AJAP1, AJM1, AK5, AKAP11, AKAP6, ALDH6A1, AMIGO1, AMOT, AMPH, ANK2, ANK3, ANKFY1, ANKH, ANKIB1, ANKRD11, ANKRD12, ANKRD17, ANKRD33B, ANKRD52, ANKS1B, ANO3, AP2B1, AP3D1, APBA1, APBA2, APC, APC2, APP, ARAP2, ARF1, ARFGEF2, ARHGAP12, ARHGAP20, ARHGAP23, ARHGAP26, ARHGAP32, ARHGAP35, ARHGAP44, ARHGAP5, ARHGEF11, ARHGEF12, ARHGEF17, ARHGEF4, ARHGEF7, ARID1A, ARID1B, ARID2, ARID4A, ARID4B, ARID5B, ARL2BP, ARNT2, ASAP1, ASPNAT, ASTN1, ASXL1, ATCAY, ATF2, ATF7IP, ATG2B, ATG9A, ATMIN, ATN1, ATP13A3, ATP2A2, ATP2B1, ATP2B2, ATP2B4, ATP6V0A1, ATP6V1B2, ATP8A1, ATP9A, ATRN, ATRNL1, ATRX, ATXN1, ATXN2L, ATXN7L3B, B3GAT1, B4GALT5, BAG4, BAZ1B, BAZ2A, BBS7, BCL7A, BCL9, BCLAF1, BCORL1, BCR, BHLHE40, BHLHE41, BICD2, BLCAP, BLTP1, BLTP2, BMPR2, BOD1L1, BRD2, BRD4, BRI3BP, BSN, BTBD2, BTBD9, C14orf132, C1orf198, C1orf216, C5orf24, CAB39, CABIN1, CACNA1E, CACNA1I, CACNA2D1, CADM3, CADPS, CALM1, CALM3, CAMK1D, CAMK2A, CAMK2G, CAMKK1, CAMKK2, CAMKV, CAMSAP1, CAMSAP2, CAMTA1, CAMTA2, CAND1, CAP2, CAPRIN1, CBX6, CBX7, CCDC47, CCDC92, CCSAP, CD47, CDC42BPB, CDC50A, CDK14, CDK17, CDK5R1, CDKL5, CDS1, CDS2, CELF1, CELF2, CELSR2, CELSR3, CEP170B, CEP68, CFAP97, CHD4, CHD5, CHD6, CHL1, CHN1, CHRM3, CHST15, CIC, CIPC, CIT, CKAP5, CLASP1, CLASP2, CLCN3, CLCN6, CLDN11, CLIP2, CLSTN2, CLTC, CNKSR2, CNP, CNR1, CNTN1, CNTN4, COPA, CORO2B, CPD, CPEB2, CPEB3, CPEB4, CPLX1, CPLX2, CPNE4, CREBBP, CRTC1, CRY2, CSNK1D, CSRNP3, CTCF, CTDSP2, CTIF, CTNND2, CTSB, CUL1, CUL4B, CUX1, CUX2, CYFIP2, DAB2IP, DAG1, DAGLA, DAPK1, DCAF1, DCLK2, DCUN1D4, DDN, DDX3X, DDX6, DENND5B, DGCR2, DGKB, DGKZ, DIP2B, DIP2C, DIRAS1, DIRAS2, DISP2, DLC1, DLG2, DLG5, DLGAP1, DLGAP4, DMXL1, DMXL2, DNAAF9, DNAJA1, DNAJC5, DNAJC6, DNM1, DNM3, DNMT1, DOC2A, DOCK3, DOCK4, DPP6, DPY19L1, DPYSL2, DTNA, DUSP7, DUSP8, DYNC1H1, DYNC1I1, DYRK1A, EEA1, EFR3B, EGR1, EGR3, EIF1AX, EIF4G1, EIF4G2, ELAVL3, ELMO2, ELMOD1, EMSY, ENC1, ENTPD6, EP300, EPAS1, EPB41L1, EPB41L4B, EPDR1, EPG5, EPHA4, ESYT2, ETS2, ETV5, EXOC2, EXOC6, EXTL3, FADS2, FAM107A, FAM131B, FAM13B, FAM168B, FAM171A1, FAM171B, FAM217B, FAM234B, FAT1, FAT3, FBXL16, FBXL17, FBXO11, FBXO21, FBXO28, FBXO34, FBXO41, FBXW11, FBXW7, FEM1B, FGFR2, FGFR3, FHIP2A, FHL1, FLRT2, FMN2, FMNL2, FNDC3A, FNIP1, FOXJ3, FOXK1, FOXK2, FOXO3, FOXP1, FRY, FSCN1, FURIN, FUT9, GABBR2, GABRA1, GABRB2, GABRB3, GABRG2, GAK, GAPVD1, GAREM2, GARRE1, GAS7, GFOD1, GGA3, GIT1, GLG1, GLRB, GLS, GLUL, GNA11, GNA12, GNAO1, GNAZ, GNPTAB, GOLGA7B, GPHN, GPI, GPM6A, GPR155, GPR158, GPRC5B, GPRIN1, GPRIN3, GRB10, GRIN2A, GRIN2B, GRM3, GRM5, GSK3B, HCFC1, HCN1, HDAC4, HEATR5B, HECTD1, HECTD4, HELZ, HERC3, HERPUD1, HIP1, HIP1R, HIPK1, HIPK2, HIPK3, HIVEP2, HLF, HPCAL1, HS6ST1, HSP90AA1, HSPA12A, HSPH1, HTR2A, HTT, HUWE1, IGF1R, IL6ST, IP6K1, IPCEF1, IPO5, IQSEC1, IQSEC2, IQSEC3, IRF2BP2, IRF2BPL, IRS2, ITCH, ITFG1, ITGB8, ITPKB, ITSN1, JADE2, JAK1, JMJD1C, JPH3, KANSL1, KAT6A, KAT7, KBTBD11, KBTBD2, KBTBD6, KCNA1, KCNA2, KCNAB1, KCNAB2, KCNB1, KCNC1, KCNC2, KCNC3, KCND3, KCNH1, KCNJ4, KCNK1, KCNQ2, KCNQ5, KCTD16, KDM2A, KHSRP, KIAA0232, KIAA0513, KIAA1217, KIAA1549L, KIAA1671, KIDINS220, KIF13A, KIF1A, KIF1B, KIF21A, KIF21B, KIF2A, KIF3B, KIF3C, KIFAP3, KLC1, KLF13, KLHL24, KLHL36, KMT2A, KMT2D, KNDC1, KPNA3, KSR2, LANCL1, LARP1, LEMD3, LHFPL4, LIFR, LIMCH1, LIMK1, LINGO1, LLGL1, LMBRD2, LMTK1, LMTK2, LNPEP, LONRF2, LPIN2, LRP4, LRP8, LRPPRC, LRRC4, LRRC8A, LRRC8B, LRRTM2, LSAMP, LSM14B, LUZP1, LYNX1, LZTS1, MACIR, MAGEE1, MAGI1, MAGI2, MAGI3, MAN2A2, MAP1A, MAP1B, MAP2, MAP2K1, MAP4K4, MAP7D2, MAPK1, MAPK10, MAPK8IP1, MAPK8IP2, MAPK8IP3, MAPK9, MAPRE2, MAPT, MARCHF6, MAST3, MAST4, MBNL1, MBOAT7, MCF2L, MECP2, MED13L, MEF2A, MEF2C, MEF2D, MEGF8, MEGF9, MET, MFSD6, MGAT3, MGAT4A, MGAT5, MGAT5B, MGLL, MGRN1, MID1IP1, MIDEAS, MIGA1, MLLT1, MNT, MPPED1, MPRIP, MRTFB, MT-ATP6, MT-CO1, MT-CO2, MT-CO3, MT-CYB, MT-ND1, MT-ND2, MT-ND4, MT-ND5, MTCL2, MTMR12, MTMR4, MTSS1, MTURN, MTUS1, MYCBP2, MYH10, MYO5A, MYO9A, MYORG, MYRF, N4BP1, NACC1, NACC2, NALCN, NAP1L3, NAP1L4, NAV1, NAV3, NBEA, NCALD, NCAN, NCKAP1, NCOA1, NCOA2, NCOA6, NCS1, NDRG3, NDST1, NEBL, NECTIN1, NEDD4L, NEO1, NF1, NFASC, NFAT5, NFIB, NFIC, NHSL3, NIPAL3, NISCH, NKRF, NLGN2, NLGN3, NMT1, NOTCH2, NOVA1, NOVA2, NPAS3, NPTN, NPTX1, NPTXR, NR1D2, NR2C2, NR3C1, NR3C2, NRCAM, NRIP1, NRXN1, NRXN2, NSD3, NSF, NT5DC3, NTRK2, NUAK1, NUCKS1, NUDCD3, NUDT3, NUDT4, NUFIP2, NUP214, OGT, OPCML, OPRL1, OXR1, PACS1, PACSIN1, PADI2, PAFAH1B1, PAK1, PAK5, PALS1, PAQR8, PARM1, PARN, PCDH1, PCDH10, PCDH19, PCDH7, PCDH9, PCDHAC2, PCLO, PCNX1, PCNX3, PDE1A, PDE2A, PDE4B, PDP1, PDPK1, PDS5B, PDXK, PDZD2, PEA15, PEAK1, PEG10, PEG3, PEX5L, PFKFB3, PGAP4, PGBD5, PGM2L1, PHC2, PHF24, PHF3, PHLPP2, PHYHIP, PHYHIPL, PIAS1, PICALM, PIK3C2B, PIK3R1, PIKFYVE, PIP4K2B, PIP5K1C, PITPNC1, PITPNM2, PITPNM3, PJA2, PKNOX2, PKP4, PLCB1, PLCB4, PLEC, PLEKHA6, PLEKHB2, PLEKHM3, PLXNA1, PLXNA2, PLXNA4, PNMA2, PNMA8A, PNMA8B, PNMA8C, PNRC1, POGZ, POLE, POM121C, PPP1R16B, PPP1R9A, PPP2R2C, PPP3CA, PPP3CB, PPP3R1, PPP4R2, PPP6R3, PREX2, PRICKLE2, PRKCA, PRKCB, PRKCE, PRNP, PRP4K, PRR12, PRR14L, PRRC2A, PRRC2B, PRRC2C, PRUNE2, PSD2, PSD3, PTCH1, PTEN, PTPN11, PTPRD, PTPRF, PTPRG, PTPRJ, PTPRK, PTPRM, PTPRT, PTPRU, PUM1, PUM2, PURA, QKI, QRICH1, RAB11FIP2, RAB11FIP4, RAB11FIP5, RAB3C, RAB3GAP1, RAB6B, RABGAP1, RAD23B, RAI1, RALGAPA1, RALGAPB, RANBP6, RANBP9, RAP1GDS1, RAPGEF1, RAPGEF2, RAPGEF5, RAPGEFL1, RAPH1, RASD2, RASGRF2, RBFOX1, RC3H2, RCAN2, RDX, REEP5, REPS2, RERE, RETREG1, RFC1, RGL1, RHOB, RHOBTB2, RHOT1, RICTOR, RIF1, RIMS3, RMND5A, RNF130, RNF157, RNF19A, RNF38, RNF44, RO60, ROCK2, RORA, RORB, RPH3A, RPTOR, RSF1, RTL5, RTL6, RTN1, RTN4, RUBCN, RUSC2, RXRA, SACM1L, SACS, SAMD4A, SAMD4B, SAMD8, SASH1, SBF1, SBNO1, SCAMP1, SCARB2, SCD, SCD5, SCN1A, SCN2A, SCN3A, SCN8A, SCRN1, SCYL2, SDC3, SDC4, SEC14L1, SEC24B, SEC24C, SECISBP2L, SELENOI, SEMA4C, SEMA4D, SEMA4F, SEMA6B, SEMA6D, SEPTIN7, SEPTIN9, SESN1, SESN3, SETD1B, SETX, SF1, SGK1, SGSM1, SH3PXD2A, SHC3, SIK2, SIK3, SIPA1L1, SIPA1L3, SIRPA, SKI, SKIL, SLC12A5, SLC12A6, SLC1A2, SLC1A3, SLC23A2, SLC24A2, SLC25A12, SLC30A1, SLC35F1, SLC38A1, SLC38A2, SLC39A10, SLC45A4, SLC4A10, SLC4A4, SLC6A1, SLC6A17, SLC6A8, SLC7A5, SLC9A6, SLIT1, SLITRK1, SLITRK3, SLITRK4, SLITRK5, SLK, SMAD7, SMARCAD1, SMG7, SMIM13, SMPD3, SNAP25, SNAP91, SNN, SNPH, SNRK, SOBP, SOCS5, SON, SORBS1, SORBS2, SORL1, SORT1, SOX9, SPARCL1, SPATA2, SPEN, SPIN1, SPIRE1, SPOCK2, SPPL3, SPRED1, SPRY2, SPTBN1, SPTBN4, SRCIN1, SREBF2, SRGAP3, SRPK2, SRRM2, SRRM4, SRSF11, SSH1, SSX2IP, ST8SIA3, STAG2, STAT3, STAT5B, STAU1, STON2, STX1B, STXBP1, STXBP5, SUN2, SV2A, SV2B, SYBU, SYN1, SYN2, SYNE1, SYNGAP1, SYNGR1, SYNJ1, SYNJ2, SYNM, SYNPO, SYNPO2, SYNRG, SYT1, SYT11, SYT16, SYT7, TACC1, TANC2, TAOK1, TASOR, TBC1D14, TBC1D24, TBR1, TCF20, TCF4, TEAD1, TEF, TENM3, TENM4, TEX2, TGFBRAP1, THRB, TJP1, TLN2, TM9SF3, TMBIM6, TMED10, TMEM127, TMEM132D, TMEM151B, TMEM184B, TMEM245, TMEM248, TMEM25, TMEM250, TMEM33, TMEM94, TMOD2, TNFRSF21, TNKS, TNPO1, TNPO2, TNR, TNRC18, TNRC6B, TNS1, TOB2, TOLLIP, TOM1L2, TOMM20, TOMM70, TP53BP1, TP53BP2, TPPP, TPRG1L, TRAK1, TRERF1, TRHDE, TRIM2, TRIM23, TSC22D1, TSPAN5, TSPAN7, TSPOAP1, TSPYL1, TSPYL2, TSPYL4, TTBK2, TTC3, TTYH3, TULP4, UBE2O, UBE2QL1, UBE3B, UBE3C, UBE4A, UBQLN1, UBQLN2, UBR3, ULK1, UNC13A, UNC5A, UNC80, UPF1, USP11, USP14, USP22, USP24, USP31, USP33, USP34, USP54, USP7, USP9X, VCPIP1, VGLL4, VPS13D, VPS35, VPS39, VPS4B, VPS50, VSNL1, WAPL, WDFY3, WDR47, WDR48, WDR7, WDR82, WIPF2, WNK1, WNK2, WSB2, WWTR1, XPO1, XPO7, XPOT, XRCC5, XYLT1, YAP1, YLPM1, YWHAG, YY1, ZBTB20, ZBTB21, ZBTB38, ZBTB40, ZBTB44, ZBTB7A, ZC3H4, ZCCHC14, ZCCHC24, ZDHHC17, ZEB2, ZER1, ZFAND5, ZFP36L2, ZFR, ZHX3, ZMIZ1, ZMIZ2, ZMYM3, ZNF184, ZNF25, ZNF365, ZNF609, ZNF770, ZYG11B, ZZEF1

Column: 13024_2026_986_MOESM3_ESM.xlsx-Table_S12_YTHDF3-Unnamed_1
Genes (1130): AAK1, AARS1, AASDHPPT, ABHD13, ABHD17B, ABR, ACAD8, ACAP3, ACHE, ACSL3, ACTG1, ADAM22, ADAM23, ADCY1, ADCYAP1R1, ADGRL3, ADNP2, ADO, AGFG1, AGO1, AGPAT3, AGRN, AK5, AKAP1, AKAP6, AKIRIN2, AKT3, AMD1, AMER2, AMER3, AMIGO1, ANK2, ANK3, ANKFY1, ANKH, ANKRD33B, ANKRD34A, ANKRD40, ANKS1B, ANO3, AP2A1, AP2A2, APBA2, APBB1, APBB2, APC, APOL2, APP, APPBP2, ARHGAP20, ARHGAP21, ARHGAP26, ARHGAP32, ARHGAP35, ARHGAP5, ARHGEF3, ARID5B, ARL15, ARL2BP, ARL6IP5, ARL8B, ARMCX3, ARNT2, ARPC5L, ARPP19, ASB8, ASH1L, ASPH, ASPNAT, ASPSCR1, ASTN1, ASXL1, ATF2, ATF7IP, ATL1, ATP1B1, ATP2A2, ATP2B1, ATP2B2, ATP2B4, ATP6V1C1, ATP8A1, ATP8A2, ATP9A, ATRNL1, ATXN7L3, ATXN7L3B, AVL9, B3GALT1, B3GALT2, B4GALT5, B4GALT6, B4GAT1, BAALC, BAG4, BAG5, BBS7, BCAR1, BCL11A, BCL2L1, BCL7A, BHLHE40, BHLHE41, BICD2, BLCAP, BMERB1, BMPR2, BORCS5, BRD10, BRD3, BRWD1, BSN, BTBD3, BTG1, BTRC, C11orf68, C11orf87, C14orf132, C1QL3, C1orf216, C3orf70, C5orf24, CAB39, CACNA2D1, CACNB1, CACNB2, CACNB4, CADM2, CALM1, CALM2, CALM3, CALN1, CAMK2A, CAMK2B, CAMK2G, CAMK2N1, CAMK4, CAMKK1, CAMKV, CAMLG, CAMSAP2, CAMTA1, CAND1, CAP2, CASD1, CBLN2, CBR1, CBX4, CCDC184, CCDC47, CCDC92, CCM2, CCNG2, CCNT2, CCSAP, CCSER2, CD14, CD47, CD59, CD99L2, CDC42EP4, CDC42SE2, CDC50A, CDH13, CDH18, CDK12, CDK14, CDK17, CDK19, CDK5R1, CDKL5, CDKN1B, CDS2, CDV3, CEBPG, CELF4, CELSR2, CEP43, CEP68, CFAP97, CGGBP1, CHD6, CHD8, CHGB, CHIC1, CHL1, CHMP1B, CHMP3, CHN1, CHRM1, CHRM3, CHST1, CHST10, CHST15, CIAO1, CIT, CITED2, CKAP4, CLASP1, CLCN4, CLPB, CLSTN3, CLVS2, CNKSR2, CNP, CNR1, CNST, CNTN1, CNTN2, COL25A1, CORO6, CPD, CPEB2, CPEB3, CPEB4, CPSF6, CREBBP, CREG2, CRKL, CSF1R, CSNK1D, CSRNP3, CSTF2T, CTDSP2, CTTN, CX3CR1, CXXC5, DAG1, DAGLA, DAPK3, DCAF5, DCLK1, DCTN5, DCUN1D4, DDHD2, DDX17, DDX23, DDX24, DDX5, DDX54, DDX6, DEDD2, DEGS1, DEK, DENND3, DGCR2, DGKB, DGKH, DHX36, DICER1, DIPK1A, DIRAS1, DIRAS2, DISP2, DIXDC1, DLG2, DLGAP2, DMXL2, DNAJB1, DNAJB9, DNAJC6, DNM3, DOCK3, DOCK4, DPP6, DPP8, DST, DTNA, DTNB, DUSP22, DYNC1H1, DYNLL1, DYRK1A, EDEM3, EEA1, EEF2, EFR3A, EGR3, EID2, EID2B, EIF1AX, EIF4E, EIF4G1, ELAVL2, ELAVL4, ELMOD1, ENAH, ENC1, ENDOD1, ENTPD6, EP300, EPDR1, EPHA4, ERC2, ESRRG, ETS2, EXD3, EXOC8, EXOSC6, EXTL2, EXTL3, FAM110B, FAM131B, FAM133B, FAM13A, FAM13B, FAM168B, FAM169A, FAM171A1, FAM171B, FAM217B, FAM50B, FAR1, FARP1, FAT3, FAXC, FBXL5, FBXO21, FBXO28, FBXO30, FBXO33, FBXO34, FCGR3A, FEM1B, FEM1C, FGF14, FHIP2A, FLRT2, FNDC3A, FOSL2, FOXG1, FOXJ3, FOXK2, FOXO3, FOXP1, FOXP2, FRRS1L, FRY, FRYL, FSD1L, FSTL4, FUBP1, FUT9, FZD3, G3BP2, GABBR2, GABRA1, GABRB2, GABRB3, GABRG2, GAK, GCC2, GFOD1, GGA3, GJA1, GLRB, GLS, GLUL, GMFB, GNA12, GNAZ, GOPC, GOT1, GOT2, GPATCH2, GPATCH8, GPCPD1, GPD2, GPI, GPM6A, GPR12, GPR158, GPR176, GPR22, GPR27, GPR37, GPR63, GPR75, GPRASP1, GPRIN3, GRIA2, GRIA3, GRIA4, GRIN2A, GRIN2B, GRK3, GRM5, GTF2A1, GUCY1A2, GZF1, H1-10, HACD2, HCN1, HDAC6, HECTD1, HECW1, HELZ, HERC2, HERPUD1, HIGD1A, HIPK1, HIPK2, HIPK3, HIVEP2, HLF, HMGCS1, HMOX2, HNRNPA0, HNRNPA2B1, HNRNPA3, HNRNPC, HNRNPF, HNRNPH2, HNRNPM, HOMER1, HPCA, HPCAL1, HS6ST3, HSDL1, HSPA12A, HSPA13, HSPA1A, HSPA1B, HSPA2, HSPA5, HSPH1, HTR2A, HYCC2, IER5, IER5L, IFIT1, IFIT5, IFNAR1, IFNGR1, IGF1R, IGIP, IGSF8, IL6ST, IMP3, IMPA1, INA, INKA2, IP6K1, IP6K2, IPCEF1, IQSEC1, IRF2BP1, IRS1, IRS2, ITFG1, ITPK1, ITPKB, ITSN1, JMY, JUN, JUND, KAT6A, KAT6B, KBTBD11, KBTBD2, KBTBD6, KCNA1, KCNA2, KCNA4, KCNAB1, KCNB1, KCNC1, KCNC2, KCNF1, KCNH1, KCNH5, KCNJ3, KCNJ9, KCNMA1, KCNQ3, KCNQ5, KCNS1, KCNS2, KCNV1, KCTD12, KCTD16, KCTD2, KDM5A, KIAA0232, KIAA0513, KIAA1549L, KIF3A, KIF3B, KIF3C, KITLG, KLC1, KLF13, KLF7, KLF9, KLHL11, KLHL2, KLHL21, KLHL28, KLHL42, KLHL9, KMT2C, KMT2E, KMT5B, KPNA1, LAMP5, LANCL1, LARP1, LARP6, LDLRAD4, LEMD3, LHFPL4, LIFR, LIN7C, LINGO1, LMBR1, LMBRD2, LMO3, LMO4, LMTK2, LMTK3, LNPEP, LONRF2, LPAR1, LRFN5, LRP12, LRRC14, LRRC4, LRRC4C, LRRC8A, LRRC8B, LRRN1, LRRTM1, LRRTM2, LSM11, LUZP1, LY6H, LZTS3, MACF1, MACIR, MAD2L1BP, MAF, MAGEE1, MAGEH1, MAGI3, MAN1A2, MAP1A, MAP1B, MAP1S, MAP2, MAP2K1, MAP2K4, MAP6, MAPK1, MAPK10, MAPK6, MAPK8IP2, MAPK9, MAPT, MARCKS, MARK1, MAST1, MAST4, MAT2A, MBNL1, MBNL2, MDM2, MECP2, MED13, MED13L, MEF2A, MEGF9, MFAP1, MFAP3, MFAP3L, MFSD6, MGAT1, MIB1, MICAL2, MICU3, MIGA1, MLLT3, MLYCD, MORF4L2, MPRIP, MRFAP1, MRFAP1L1, MRPL27, MRPL50, MRTFA, MRTFB, MSANTD4, MTCL2, MTDH, MTMR12, MTMR6, MTMR7, MTPN, MTSS2, MTURN, MYH10, MYO5A, MYT1L, NACC2, NALF1, NAP1L3, NAP1L5, NAPB, NAPEPLD, NAV3, NBEA, NBR1, NCALD, NCBP2AS2, NCEH1, NCOA1, NCOA2, NCOA7, NDN, NECAB1, NEDD4L, NEGR1, NELL2, NETO1, NFASC, NFAT5, NFE2L1, NFIA, NFIB, NGRN, NISCH, NLGN1, NLRP1, NOL4, NOP56, NOS1AP, NOVA1, NPTN, NPTX1, NR1D2, NR2C2, NR3C1, NRCAM, NRIP1, NRXN1, NRXN3, NSD3, NT5DC3, NTRK2, NUAK1, NUDCD3, NUDT16, NUDT3, NUDT4, NUFIP2, NXPH1, OBI1, OGA, OGDH, OGFRL1, OGT, OLFM1, OLIG1, OLIG2, OMG, OPCML, OPRL1, OTUD4, OXR1, PABPC1L2B, PADI2, PAFAH1B1, PAK1, PANX1, PAQR8, PARM1, PCBP1, PCDH1, PCDH10, PCDH17, PCDH7, PCDH8, PCDH9, PCDHGC4, PCDHGC5, PCGF5, PCLO, PCMTD1, PCMTD2, PCSK2, PCYOX1, PDE1A, PDE4B, PDE4D, PDIA3, PDP1, PDP2, PDPK1, PDS5B, PDZD8, PEG10, PELI1, PEX11B, PEX5L, PFN2, PGAP4, PGBD5, PGM2L1, PGRMC2, PHACTR2, PHF14, PHLPP1, PHYHIP, PHYHIPL, PIAS1, PID1, PIK3R1, PIP4K2A, PIP4K2B, PIP5K1C, PJA1, PJA2, PKP4, PLCB1, PLCB4, PLCL2, PLCXD2, PLEC, PLEKHA1, PLEKHB2, PLEKHO1, PLK2, PLP1, PLPPR4, PLXNA2, PMEPA1, PNKD, PNMA2, PNMA8B, PNRC1, POGZ, POLE, POLR3H, POMK, POP7, POU3F3, PPARGC1A, PPIG, PPM1A, PPM1B, PPM1E, PPM1L, PPP1R12A, PPP1R9A, PPP2CA, PPP2R2C, PPP3CA, PPP3CB, PPP3R1, PPP4R2, PRDM2, PRDM8, PREPL, PRICKLE1, PRICKLE2, PRKAR1B, PRKCA, PRKCB, PRKCE, PRNP, PRP4K, PRRC2B, PRUNE2, PSAP, PSD3, PTEN, PTGR3, PTK2B, PTPN4, PTPRD, PTPRK, PUF60, PUM1, PURA, QKI, QRICH1, RAB11FIP2, RAB22A, RAB3C, RAB3GAP1, RAB40B, RAB40C, RAB8B, RAB9B, RABEP1, RABIF, RANBP2, RANBP6, RAP2A, RAPGEF2, RAPGEF5, RASA1, RASGRF1, RASGRF2, RBBP6, RBM12, RBM12B, RC3H2, RCAN1, RCAN2, RETREG1, RGMB, RGS4, RGS7BP, RHOB, RIC8B, RIF1, RIMKLA, RIMKLB, RIMS1, RIMS3, RLIM, RMND5A, RNASE1, RNF103, RNF11, RNF139, RNF152, RNF19A, RNF38, RNF41, ROCK2, RORA, RORB, RPS6KA5, RRP1, RSBN1, RSF1, RTL10, RTL5, RTL6, RTN1, RTN3, RTN4, RUNX1T1, RUSC1, RUSC2, RWDD2A, RYBP, SACS, SAMD12, SAP30L, SARAF, SASH1, SATB1, SATB2, SBNO1, SC5D, SCAF1, SCAMP1, SCD5, SCG2, SCG5, SCN1A, SCN2A, SCN8A, SCP2, SDCBP, SECISBP2L, SEL1L, SELENOI, SEMA3A, SEPTIN11, SERBP1, SERINC1, SERINC3, SESN1, SETX, SHROOM2, SIPA1L1, SIRPA, SKI, SKIL, SLC12A5, SLC16A1, SLC22A23, SLC24A2, SLC25A12, SLC25A36, SLC25A4, SLC35B4, SLC35E1, SLC36A1, SLC39A10, SLC45A1, SLC5A3, SLC6A1, SLC8A1, SLC8A2, SLC9A6, SLCO2B1, SLITRK1, SLITRK3, SLITRK4, SLITRK5, SLK, SMIM12, SMIM13, SMPD1, SNAP25, SNAP91, SNN, SNRK, SNX13, SOCS5, SON, SORBS1, SORT1, SOS1, SOX10, SPARCL1, SPATA13, SPATA2, SPECC1, SPEN, SPIN1, SPIRE1, SPOCK1, SPPL3, SPRED1, SPRED2, SPRY2, SPTBN2, SPTSSB, SRGAP3, SRP9, SRPK2, SRRM2, SRRM4, SRSF11, SSH1, SSX2IP, ST8SIA1, ST8SIA3, ST8SIA5, STARD4, STAU2, STOX2, STXBP1, STXBP5, SURF4, SV2A, SV2B, SVIP, SYBU, SYN2, SYNJ1, SYNJ2, SYNM, SYNPR, SYNRG, SYT1, SYT11, SYT16, SYT4, TAB3, TACC1, TAF7, TAFA1, TANC2, TAOK1, TAPT1, TASOR, TBC1D14, TBC1D9B, TBCC, TBL1XR1, TBR1, TCAF1, TCF20, TCF4, TENM3, TEX2, THAP7, THRB, TIAM1, TIAM2, TIMP2, TINF2, TLCD4, TM2D2, TM9SF4, TMCC1, TMED7, TMEM127, TMEM132B, TMEM132D, TMEM151A, TMEM170B, TMEM178A, TMEM178B, TMEM179, TMEM248, TMEM268, TMEM33, TMOD2, TNPO1, TNRC6A, TNRC6C, TNS1, TNS3, TOLLIP, TOMM20, TPD52, TPGS1, TPM1, TPPP, TRAK1, TRAPPC6B, TRHDE, TRIM2, TRIM23, TRIM27, TRIM3, TRIM36, TRIO, TRIP12, TRMT10C, TRO, TSC1, TSC22D1, TSC22D2, TSFM, TSHZ1, TSPAN5, TSPAN7, TSPYL1, TSPYL4, TSPYL5, TTBK2, TTC9, TTLL7, TUBA4A, TUBB4A, TUG1, TULP4, UBE2K, UBE2O, UBE2QL1, UBQLN1, UBQLN2, UBR3, UCHL5, UGCG, UQCR10, URGCP, USF3, USP10, USP22, USP31, USP34, USP46, VAPA, VCP, VCPIP1, VPS13A, VPS18, VPS39, VSNL1, VWA1, VXN, WAC, WDFY3, WDR47, WDR6, WDR7, WDR82, WFS1, WIPF2, WNK1, WSB2, XKR4, YLPM1, YPEL5, YTHDF2, YTHDF3, YWHAG, YWHAH, YY1, ZBTB11, ZBTB16, ZBTB18, ZBTB21, ZBTB38, ZBTB4, ZBTB41, ZBTB7A, ZC3H12B, ZC3H12C, ZC3H13, ZC3H6, ZCCHC14, ZCCHC17, ZCCHC24, ZDHHC17, ZDHHC21, ZFAND5, ZFPM2, ZKSCAN1, ZMAT3, ZMIZ1, ZNF148, ZNF248, ZNF25, ZNF280D, ZNF292, ZNF331, ZNF365, ZNF398, ZNF436, ZNF451, ZNF460, ZNF483, ZNF638, ZNF652, ZNF770, ZNF778, ZNF84, ZNF91, ZRANB2, ZXDB

Column: 13024_2026_986_MOESM3_ESM.xlsx-Table_S12_m6A-Unnamed_1
Genes (1368): ABAT, ABCA2, ABCB8, ABHD10, ABHD2, ABL1, ABR, ABTB1, ACADVL, ACAP3, ACBD6, ACSF3, ACTR1A, ACYP1, ADAM11, ADAMTS1, ADAR, ADARB2, ADCY1, ADCY6, ADCY8, ADD2, ADGRB2, ADGRF5, ADGRL1, ADGRL3, ADNP, ADORA1, ADRA1A, AGAP2, AGK, AGPAT1, AHCYL2, AHNAK2, AKAP12, AKAP9, AKT1, AKT1S1, AKT2, ALAD, ALDH2, ALDOA, ALG14, ALG2, ALPK3, AMD1, AMER2, AMPD2, ANAPC10, ANAPC13, ANAPC5, ANGEL1, ANK3, ANKLE2, ANKRD10, ANKRD12, ANKRD28, ANKRD36C, ANKRD52, ANKRD9, ANKS1B, ANKS6, ANO10, ANO8, ANP32E, ANXA11, AP1AR, AP2A2, AP2B1, AP3D1, AP4S1, APC, APC2, APH1A, APOL3, APOL6, APOLD1, ARFGAP2, ARHGAP27, ARHGAP32, ARHGAP35, ARHGEF25, ARHGEF9, ARID1B, ARID2, ARK2N, ARL3, ARL6IP5, ARMC8, ARNT2, ARPP19, ARRB1, ARRDC1, ARVCF, ASCL1, ASIC1, ASPH, ATF7IP, ATG9A, ATOSA, ATP10A, ATP13A4, ATP1A2, ATP1A3, ATP2B2, ATP5MJ, ATP6AP1, ATXN1, ATXN7L3, AVL9, B3GAT1, B3GNT2, B4GALNT4, B4GALT6, B4GALT7, BAG3, BAG5, BAHCC1, BAIAP3, BAZ1B, BAZ2A, BCAR1, BCAS1, BCAS4, BCL11A, BCL2, BCL2L13, BCL2L2, BCL7A, BCLAF1, BCR, BDH1, BDP1, BEND7, BHLHE40, BLTP1, BLTP2, BMERB1, BMP7, BRINP2, BRPF1, BRSK2, BSDC1, BTBD1, BTBD2, BTBD3, BTBD9, C10orf90, C11orf87, C11orf96, C12orf76, C15orf40, C15orf61, C1QB, C2CD2, C2CD2L, C2CD4C, C9orf72, CABP1, CACFD1, CADM3, CADM4, CADPS, CADPS2, CALM3, CAMK1D, CAMK1G, CAMK2B, CAMK2D, CAMK2N1, CAMKK2, CASKIN1, CAVIN2, CBX6, CC2D1B, CCDC120, CCDC126, CCDC127, CCDC181, CCDC3, CCDC88B, CD14, CD163, CD2BP2, CD34, CD4, CD99L2, CDC16, CDH13, CDH4, CDH8, CDK18, CDKL5, CDKN2AIP, CDR2L, CDYL2, CEBPG, CEND1, CENPB, CEP126, CEP170, CEP192, CEP78, CEP89, CFAP97, CGNL1, CHD5, CHID1, CHML, CHMP1A, CHN2, CHRNA4, CHRNB2, CHST12, CIC, CIT, CLCC1, CLCN3, CLIP1, CLIP2, CLK3, CLMN, CLSTN1, CLSTN3, CLUH, CLVS2, CMC2, CNIH2, CNST, CNTN2, CNTNAP2, COBL, COL18A1, COL24A1, COL26A1, COL5A3, CORO2B, COX14, COX19, COX7C, CPEB4, CPLX1, CPNE5, CPSF1, CPT1C, CRB1, CREB5, CREBRF, CRISPLD2, CRK, CRKL, CRTC1, CRYBG3, CSNK1E, CSNK1G2, CSNK2B, CSPG4, CSRNP3, CTDSP1, CTIF, CTNND1, CTR9, CTSO, CTTN, CUX1, CX3CR1, CYP2R1, CYP51A1, CYTH3, DAAM2, DAB2IP, DACT3, DAG1, DBNL, DCAF16, DCAF4, DCLK2, DCUN1D3, DDA1, DDX17, DDX24, DDX5, DEF8, DEGS1, DEPP1, DGCR2, DGKD, DGKQ, DHDDS, DHX36, DIAPH1, DIRAS2, DKK3, DLG4, DLGAP1, DMAC2L, DMPK, DNAAF9, DNM1, DNTTIP2, DOLPP1, DPF1, DPP6, DRAP1, DRG2, DSE, DSEL, DSTYK, DTNA, DTX1, DTX3, DUSP12, DUSP19, DUSP22, DUSP6, DUSP7, DUT, DVL1, EDNRB, EEF1D, EEIG2, EFS, EGLN3, EGR1, EHD3, EID2B, EIF4B, EIF4G1, ELAVL1, ELFN1, ELK1, ELMO2, ENDOG, ENGASE, ENPP6, ENTPD6, EPAS1, EPC1, EPHA7, EPHX4, EPM2AIP1, EPN2, ERC1, ERCC4, ERRFI1, ESRRA, ESRRG, ESS2, ETS1, EVL, EXOC7, EXOSC2, EXTL1, EXTL2, EZH1, EZR, FAAP20, FADS2, FAIM2, FAM120A, FAM131A, FAM131B, FAM135A, FAM13A, FAM161A, FAM163B, FAM168A, FAM219A, FAM53B, FARP1, FARSA, FASN, FAT1, FAXDC2, FBXL18, FBXO27, FBXO3, FBXO33, FBXO41, FBXO7, FBXW4, FCGBP, FGF1, FHIP1B, FILIP1L, FKBP11, FLNA, FMN1, FNBP1, FOSL2, FPGT, FRMD8, FRMPD3, FRMPD4, FRRS1L, FRY, FSD1, FTO, FUT9, FXYD6, FYCO1, FYN, FYRD1, FZD4, FZR1, GAB2, GABPB1, GADD45B, GALNT7, GALNT8, GAREM2, GAS2L1, GAS7, GATAD2A, GATD1, GDAP1L1, GFOD1, GIT1, GIT2, GJA1, GLB1L3, GLG1, GLIS3, GLS, GLT8D1, GLYR1, GNA11, GNAO1, GNG3, GNG7, GNL1, GOLGA3, GOLGA4, GOLGB1, GPATCH2L, GPATCH3, GPATCH8, GPR176, GPR37L1, GPRC5B, GPX3, GRAMD2B, GRAMD4, GRIK2, GRIN2B, GRINA, GRM1, GSN, GSTCD, GTF3C4, GUCY1A1, GUCY1A2, H3-3B, H6PD, HAGH, HAPSTR1, HCFC1, HDAC7, HDGF, HEBP2, HECTD3, HECTD4, HELQ, HES6, HGS, HIF3A, HIP1R, HIPK2, HLA-B, HLA-DRA, HLA-E, HMBOX1, HMG20A, HMGCS1, HMGN2, HMGN4, HPCAL1, HPS4, HPS6, HRH3, HSDL1, HSP90AB1, HSPA1B, HYOU1, ICE1, IDH2, IFFO2, IFIT1, IFITM3, IFT20, IGF1R, IGFBP5, IGSF3, IL1RAP, ILF2, ILF3, IMPDH1, INCENP, ING5, INPP5F, INTS11, INTS3, INTU, IQSEC2, IQSEC3, ITPRID2, IVD, IWS1, JADE1, JADE2, JAGN1, JAKMIP2, JPH1, JPH3, JPH4, JUNB, KAT6B, KCNA1, KCNA4, KCNAB2, KCNC3, KCNH1, KCNH2, KCNH7, KCNIP3, KCNIP4, KCNJ10, KCNJ12, KCNJ16, KCNJ2, KCNJ4, KCNJ6, KCNK12, KCNK3, KCNMA1, KCNMB4, KCNN3, KCNQ2, KCNQ5, KCTD16, KCTD18, KCTD2, KDM1A, KDM2A, KDM5A, KIAA0513, KIAA1217, KIAA1549L, KIAA1586, KIAA1755, KIAA1958, KIDINS220, KIF1A, KIF21B, KIFC2, KIRREL3, KLF13, KLF2, KLF7, KLHDC4, KLHL23, KLHL26, KLHL9, KRABD5, KSR1, L1CAM, LASP1, LASP1NB, LCORL, LDAH, LDLRAD4, LEMD2, LEO1, LGALSL, LGI1, LGI4, LGR4, LHFPL4, LIG4, LLGL1, LLPH, LMTK2, LONP2, LPAR1, LRIF1, LRRC27, LRRC4, LRRC7, LRRC8A, LRRC8D, LRRTM2, LRRTM3, LRRTM4, LRTM2, LUZP1, LY6E, LYNX1, LYRM2, LZTS3, MACF1, MAF, MAFK, MAG, MAL, MALSU1, MAML2, MAN2A2, MAN2B2, MAN2C1, MAP1B, MAP2K4, MAP3K3, MAPK11, MAPK1IP1L, MAPK8IP2, MAPK8IP3, MAPKBP1, MAPRE1, MAPT, MAST3, MATK, MAU2, MAZ, MBD5, MBOAT7, MBP, MCCC2, MCM9, MCPH1, MDH2, MDM2, MED13L, MED29, MEGF8, MEGF9, METTL13, METTL15, METTL8, METTL9, MFN2, MGA, MGAT3, MGAT4B, MGMT, MIA3, MICALL2, MIDN, MIEF2, MINDY1, MINDY3, MIPOL1, MKKS, MKNK2, MLC1, MLH3, MLLT3, MMAB, MMUT, MNT, MON1B, MOSMO, MPLKIP, MPRIP, MRFAP1, MROH1, MRPS21, MRPS30, MRPS33, MRPS6, MSANTD3, MSANTD4, MSH6, MT-ATP8, MT-ND4, MT1G, MTA3, MTCL2, MTIF3, MTR, MTRES1, MUL1, MXD4, MXRA7, MYEF2, MYH9, MYO18A, MYRIP, N4BP1, N4BP2L1, N4BP2L2, NAB2, NACC2, NAP1L3, NAPEPLD, NASP, NAT14, NCAM1, NCAN, NCDN, NCKAP5L, NCOA3, NCOA5, NCOA6, NDRG2, NDST1, NDUFA1, NDUFA10, NDUFA11, NDUFS7, NECAB2, NECTIN3, NEIL1, NEK10, NELFA, NELL2, NF2, NFAT5, NFATC4, NFE2L1, NFE2L2, NFS1, NHSL3, NIBAN2, NISCH, NLGN2, NLN, NOVA1, NPLOC4, NPTX1, NPTX2, NQO2, NR1D2, NRBP2, NRDE2, NRN1, NRP2, NRSN2, NRXN1, NRXN3, NSUN4, NT5DC2, NTM, NTNG1, NTPCR, NTRK2, NUAK1, NUDCD2, NUDCD3, NUDT16, NUP54, NWD1, OBSL1, OGDH, OMG, OPALIN, OPRD1, ORMDL3, OSBP, OSBPL7, OTUD5, P3H3, P4HB, P4HTM, PACS2, PACSIN1, PAIP2B, PAK1, PALM, PANK1, PANK2, PANK3, PAQR3, PAQR6, PARK7, PARP11, PASK, PBX1, PCBP4, PCDH1, PCDHB11, PCGF5, PCLO, PCSK1, PCSK2, PDE2A, PDE4A, PDE4D, PDK2, PDLIM3, PDXK, PDZD8, PEAK1, PEG3, PEX13, PEX26, PGAP6, PGBD5, PHB1, PHC2, PHF14, PHF3, PHF8, PHYHIP, PICK1, PIK3IP1, PIK3R1, PIP4K2A, PITHD1, PITPNM3, PITRM1, PJA1, PKD1, PLCE1, PLCH2, PLCXD2, PLCXD3, PLD3, PLEC, PLEKHA5, PLEKHB1, PLEKHG5, PLEKHM1, PLOD1, PLPPR4, PLXNA1, PLXNA2, PLXNA3, PLXNB1, PNISR, PNKD, PNMA8B, PNPLA2, PNRC1, PODXL, POLD2, POLDIP3, POLR2E, POLR3H, POLRMT, POMGNT1, PPARA, PPFIA4, PPIP5K2, PPM1F, PPM1L, PPP1R12A, PPP1R26, PPP1R9B, PPP4R2, PRAG1, PREPL, PRICKLE2, PRKCA, PRKD1, PRMT8, PRPSAP1, PRRC2B, PRRG3, PRRT2, PRUNE2, PSD, PSD2, PSD4, PSME4, PTCD2, PTPA, PTPRF, PTPRS, PTPRT, PTPRZ1, PUS7, PWWP3B, PXN, PYGB, PYGO2, QSOX1, RAB11FIP4, RAB11FIP5, RAB15, RAB28, RAB37, RAB5A, RAB5B, RAB9A, RABL3, RAC1, RAD51C, RALBP1, RALGAPA2, RANBP10, RANBP3L, RANGAP1, RAP1GAP, RAP1GAP2, RAP2A, RAPGEF5, RAPGEFL1, RARB, RBAK, RBBP6, RBM12, RBM15B, RCOR3, RDX, RELL2, RERE, RESF1, RET, REV3L, RFX7, RGS11, RGS6, RGS7, RGS9, RHBDD2, RHOB, RHOBTB3, RIDA, RIMS1, RIMS3, RING1, RIOX2, RLF, RNASEH2B, RNF115, RNF157, RNF216, RNF220, RNF4, RNF6, RORB, RPAIN, RPAP2, RPL27A, RPL28, RPRD2, RTKN, RUBCN, RUNX1T1, RUSF1, SACS, SAFB2, SAMD4A, SATB1, SBF1, SBK1, SCAF11, SCG3, SCN2A, SCN3A, SCN4B, SCN8A, SCNN1D, SCO1, SCYL3, SDC3, SEC14L5, SEC16A, SEMA4D, SEPTIN4, SEPTIN8, SERPINF1, SERPINH1, SERTAD2, SESN2, SETD2, SETX, SFXN5, SGIP1, SGSM2, SH2D5, SH3GL3, SH3GLB2, SH3KBP1, SH3PXD2A, SHANK1, SHANK3, SHC2, SHC3, SHE, SHISAL1, SIAH1, SIDT2, SIK2, SIK3, SIN3A, SIRT1, SIRT2, SLC16A7, SLC19A1, SLC1A2, SLC23A2, SLC25A25, SLC25A33, SLC29A1, SLC2A1, SLC30A4, SLC35E1, SLC35E3, SLC35F6, SLC38A5, SLC39A6, SLC45A4, SLC4A8, SLC6A17, SLC6A7, SLC6A9, SLC7A1, SLC8A2, SLC9A7, SLCO2B1, SLIT1, SLITRK4, SLK, SMAD1, SMAP2, SMIM10L2A, SMIM10L2B, SNAP47, SNCB, SNCG, SNN, SNPH, SNRPB, SNU13, SNX19, SNX22, SNX8, SON, SOSTDC1, SOWAHB, SOX8, SP110, SPAG9, SPATA13, SPATA20, SPEF2, SPEG, SPEN, SPG7, SPIDR, SPIN1, SPIN3, SPNS2, SPOCK1, SPOCK2, SPRED2, SPRING1, SPRYD3, SPTB, SPTBN2, SRCIN1, SRRM2, SRRM3, SS18L1, SSBP4, ST3GAL5, ST8SIA3, ST8SIA5, STAC2, STARD5, STAT2, STEAP2, STK25, STK32A, STK32C, STK38, STMN3, STON2, STOX1, STRADA, STRN4, STS, STUB1, STX1A, STX4, STXBP1, SUGP2, SUPT16H, SURF4, SV2A, SV2B, SYCE1, SYMPK, SYNCRIP, SYNE1, SYNGR3, SYNM, SYP, SYT11, SYT7, SZT2, TAF1D, TAFA5, TAGLN, TAGLN3, TANC2, TANK, TAOK2, TAOK3, TARBP1, TBC1D13, TBC1D14, TBC1D16, TBC1D17, TBC1D22A, TBC1D24, TBC1D25, TBC1D2B, TBC1D9B, TBKBP1, TBL3, TCAF1, TCEA2, TCFL5, TDRD7, TECPR2, TEF, TENM1, TENM2, TET2, TEX2, TFE3, TFPT, THAP2, THAP3, THEM4, THNSL2, THRA, THUMPD2, TIMM21, TIPARP, TIPE3, TJP1, TK2, TKFC, TLE5, TLR4, TM7SF3, TMBIM6, TMC6, TMCC3, TMEM116, TMEM127, TMEM130, TMEM132B, TMEM132D, TMEM145, TMEM179, TMEM259, TMEM80, TMEM94, TMSB4X, TNFAIP1, TNFAIP2, TNRC18, TNRC6A, TNRC6B, TOB2, TOGARAM1, TOLLIP, TOM1L2, TOPORS, TOR1AIP2, TOR1B, TOX3, TP53BP1, TP53INP2, TPBG, TPCN2, TPD52L2, TPM1, TPM2, TPPP3, TRAF3, TRAF7, TRAPPC2L, TRIM52, TRIM69, TRIO, TRIP11, TRMT1, TRMT44, TRMT61B, TSC22D1, TSPAN7, TSPOAP1, TSR3, TTBK1, TTC28, TTLL11, TTYH3, TUBA1A, TUBA1B, TUBA4A, TUBB, TUBB2A, TUG1, TXLNA, TXLNG, TXNDC15, TXNL4B, TYK2, TYRO3, UAP1, UBC, UBE2G2, UBE2H, UBE2O, UBQLN2, UMAD1, UMPS, UNC119, UNC13A, UNC50, UNC5B, UNC80, UNK, UQCR11, USF3, USP1, USP31, USP54, USP9X, UTP23, VARS2, VCAN, VDAC3, VEGFA, VGF, VGLL4, VPS13A, VPS9D1, VWC2, VWF, WAPL, WARS2, WASF2, WBP1L, WBP2, WDFY2, WDR13, WDR20, WDR5, WDR55, WDTC1, WNK3, WTIP, WWP2, YLPM1, YPEL2, YPEL5, YWHAE, YY1AP1, ZBTB1, ZBTB33, ZBTB35, ZBTB38, ZBTB39, ZBTB44, ZBTB5, ZBTB7A, ZC3H12C, ZC3H14, ZC3H4, ZC3H7B, ZDHHC11B, ZDHHC18, ZDHHC23, ZDHHC8, ZDHHC9, ZEB1, ZEB2, ZFAND3, ZFHX3, ZFHX4, ZFP1, ZFP14, ZFP28, ZFP3, ZFP41, ZFR2, ZFYVE19, ZHX2, ZHX3, ZIC1, ZKSCAN2, ZKSCAN5, ZMAT3, ZMIZ1, ZMIZ2, ZMYM3, ZNF107, ZNF12, ZNF135, ZNF138, ZNF146, ZNF154, ZNF160, ZNF189, ZNF195, ZNF197, ZNF226, ZNF235, ZNF248, ZNF253, ZNF254, ZNF260, ZNF274, ZNF28, ZNF287, ZNF292, ZNF33A, ZNF382, ZNF383, ZNF385A, ZNF394, ZNF397, ZNF398, ZNF407, ZNF415, ZNF417, ZNF420, ZNF429, ZNF43, ZNF430, ZNF436, ZNF440, ZNF441, ZNF460, ZNF493, ZNF496, ZNF512B, ZNF514, ZNF518B, ZNF525, ZNF532, ZNF536, ZNF543, ZNF550, ZNF559, ZNF561, ZNF571, ZNF594, ZNF595, ZNF605, ZNF606, ZNF609, ZNF611, ZNF652, ZNF655, ZNF667, ZNF675, ZNF681, ZNF7, ZNF721, ZNF736, ZNF770, ZNF780A, ZNF789, ZNF83, ZNF84, ZNF883, ZNF891, ZNF92, ZSCAN29, ZSWIM8, ZZEF1
